Paper: PMC11259173
Source: Rummagene, which extracts columns of genes from supplementary tables. Genes are given as human symbols even where the study used another organism, and not in the table's order.

Column: sciadv.adm8660_sm.pdf-8-IFNG
Genes (45): ACTG1 ARHGDIB ARPC1B ARPC3 B2M C1QC CAPG CD68 CD74 CFL1 CST3 CTSB CTSS CYBA FCGRT GPX1 GRN GZMA HAVCR2 HLA-A HLA-B HLA-C HLA-DMA HLA-DMB HLA-DPA1 HLA-DPB1 HLA-DQB1 HLA-DRA HLA-E ITGB2 ITM2B LAPTM5 NPC2 OAZ1 PFN1 PRF1 PSAP RPL15 S100A11 TMEM176B TMSB10 TMSB4X TYROBP VAMP8 VSIR

Column: sciadv.adm8660_sm.pdf-9-C1QB
Genes (42): ACP5 ACTB AIF1 ATP6V0B ATP6V0E1 BST2 C1QA CALM2 CAPZB CLIC1 CORO1B CSF1R CTSA CTSC CTSD CTSH EEF1A1 ERP29 FCER1G HEXB LAIR1 NACA PLD3 PPIA PPT1 PRDX1 PTMA PYCARD RPL13A RPL27A RPL28 RPS19 RPS2 RPS3 RPSA SERF2 SRP14 SYNGR2 TMEM176A TYMP YBX1 YWHAH
